Paper: PMC11229969
Source: Rummagene, which extracts columns of genes from supplementary tables. Genes are given as human symbols even where the study used another organism, and not in the table's order.

Column: WJD-15-1317.nxml-Table_1-Gene
Genes (5): BNIP3 BNIP3L FUNDC1 GAPDH PINK1
